Source: Rummagene, which extracts columns of genes from supplementary tables. Genes are given as human symbols even where the study used another organism, and not in the table's order.

Genes (18): HSPA9 HSPA1L HSPA2 DNAJB4 DNAJB12 HSPA12B HSPA14 DNAJB1 HSPA6 HSP90AA1 DNAJB5 DNAJB6 HSPA8 HSP90AB1 HSPA13 HSP90B1 HSPA1A HSPA5
Column: oncotarget-08-82123.nxml--Gene_name
Caption: MDM2 breast cancer patients is not only correlated with the high expression level of DNAJB**1**  Correlation between expression of selected genes from the HSP superfamily with poor survival prediction of BRCA patients with mut TP53 and high MDM2HSPA1AHSPA1LHSPA2HSPA5HSPA6HSPA7HSPA8HSPA9HSPA12BHSPA13HSPA14DNAJB1DNAJB4DNAJB5DNAJB6DNAJB12HSP90AA1HSP90AB1HSP90B1

Paper: PMC5669876
